Gene lists read by software from the paper's tables and supplementary files (Rummagene). Names were converted to human gene symbols, whatever the organism studied; row order is not kept.

Genes (26): ADGRV1, EYA4, GATA3, GJB2, GRHL2, GSDME, KCNQ4, MPZL2, MYH14, MYO15A, MYO6, MYO7A, OTOA, OTOG, OTOGL, PRPS1, SCD5, SIX1, SLC17A8, SLC26A5, SMPX, STRC, TECTA, TMC1, USH2A, WFS1
Column: 41467_2025_62562_MOESM3_ESM.xlsx-Sheet1-Unnamed_4

Genes (17): EYA4, GJB2, GSDME, KCNQ4, MPZL2, MYH14, MYO15A, MYO6, MYO7A, OTOA, OTOG, OTOGL, SIX1, STRC, TECTA, USH2A, WFS1
Column: 41467_2025_62562_MOESM10_ESM.xlsx-Figure_1b-Fig_1b

Paper: PMC12325647
